Gene lists read by software from the paper's tables and supplementary files (Rummagene). Names were converted to human gene symbols, whatever the organism studied; row order is not kept.

Genes (11): ARID1B, CASK, CTNNB1, DYRK1A, EHMT1, GRIN2A, KAT6B, SETD5, SHANK1, STXBP1, TRIO
Column: 10803_2022_5527_MOESM1_ESM.docx-0-Gene
Caption: Supplementary Material 1

Paper: PMC9087164
